Paper: PMC11230549
Source: Rummagene, which extracts columns of genes from supplementary tables. Genes are given as human symbols even where the study used another organism, and not in the table's order.

Column: pone.0306323.s001.docx-1-Symbol
Genes (20): PDGFD, TIMP1, COL1A1, CCL2, MMP2, TIMP2, ACE, EDN1, TGFB1, IL1B, FN1, CCN2, BAX, COL3A1, TNF, NPPA, GAPDH, CYBB, NOX4, NLRP3
